Paper: PMC10347545
Source: Rummagene, which extracts columns of genes from supplementary tables. Genes are given as human symbols even where the study used another organism, and not in the table's order.

Column: ja3c03417_si_001.pdf-0-Unnamed_0
Caption: ja3c03417_si_001.pdf
Genes (49): A1CF, A2M, AACS, ABCA1, ABCB10, ABCB7, ABCC1, ABCC3, ABCC4, ABCD3, ABCG2, ABCG4, ABHD3, ABHD5, ACAA2, ACACB, ACADM, ACAP3, ACAT1, ACKR2, ACLY, ACO1, ACO2, ACOT1, ACOT2, ACOX1, ACSL1, ACSL3, ACSS2, ACTB, ACYP2, ADAMTSL4, ADAP2, ADCK2, ADH4, ADIPOR2, AFAP1, AFF4, AFG3L2, AFP, AGL, AGPAT2, AIF1L, AK3, AKAP1, ALAS1, ALDH2, ALDH3A1, ALDH9A1

Column: ja3c03417_si_001.pdf-0-Unnamed_2
Caption: ja3c03417_si_001.pdf
Genes (48): ALG9, ALS2, AMMECR1, AMOT, ANAPC13, ANGPT2, ANKRD17, ANKRD37, ANKRD40, ANXA5, ANXA6, AOC3, AOX1, AP1G2, AP2A1, APEX2, APOA1, APOA2, APOC1, APOE, APOH, AQP3, ARC, ARHGEF25, ARHGEF40, ARID5A, ARL2, ARMC9, ARPP19, ARRB1, ASGR1, ASPDH, ATAT1, ATF3, ATF4, ATN1, ATP2A2, ATP6V0E2, ATP8B1, ATXN7L2, AXIN2, AZIN1, BAHD1, BANF1, BBX, BCAR3, BCL2L11, BCL9

Column: ja3c03417_si_001.pdf-1-Unnamed_0
Caption: ja3c03417_si_001.pdf
Genes (62): BDH1, BNIP2, BRCA1, BRI3BP, BRPF3, BRWD1, BSG, BTBD1, BTBD2, BTG2, BZW2, C1QTNF3, CALHM2, CALR, CAMK2D, CAP1, CCDC85C, CCDC92, CCNO, CCT3, CD302, CD74, CDA, CDC27, CDC37, CDC45, CDH2, CDH24, CDK2, CDK2AP2, CDK5, CDKN1A, CDRT4, CEBPB, CEBPD, CEP170, CEP350, CERK, CHCHD10, CHCHD3, CHEK2, CHMP1A, CHUK, CIB1, CISD1, CITED2, CLDN15, CLDN5, CLIC4, CLP1, CLSTN1, CLUH, CNKSR1, COG4, COL18A1, COL6A1, COMMD6, COMTD1, COPS6, CORO2A, COX7B, CPD

Column: ja3c03417_si_001.pdf-1-Unnamed_2
Caption: ja3c03417_si_001.pdf
Genes (63): CPT1A, CPT2, CREB3L2, CREB3L3, CRY1, CS, CSF1R, CSNK1A1, CSRP2, CSTB, CUL7, CUTA, CWC25, CYGB, CYP1A1, CYP8B1, DAG1, DBT, DDI2, DDIT3, DDIT4, DECR2, DEDD2, DEGS1, DENND4C, DENND5A, DERL1, DET1, DGAT2, DHCR7, DHRS3, DIXDC1, DLAT, DLD, DLST, DNAJA2, DNAJC1, DNAJC11, DNAJC15, DNTTIP1, DOCK8, DOCK9, DRD4, DSP, DTNBP1, DTX4, DUSP1, DUSP3, DYNLRB1, E2F8, EBPL, ECH1, EEF2K, EFR3A, EHF, EHHADH, EIF1, EIF4B, EIF4EBP2, ELK3, ELOVL5, ENAH, ENC1

Column: ja3c03417_si_001.pdf-2-Unnamed_0
Caption: ja3c03417_si_001.pdf
Genes (63): EEIG1, ENO1, EPAS1, EPHX1, EPHX2, EPOR, EPS8, ERC1, ERGIC1, ERLIN1, ERLIN2, ERMP1, ETFA, ETFDH, ETV3, ETV5, EXOC6B, EXOSC5, EZH2, FABP1, FABP5, FADS1, FADS2, FAM162A, FAR2, FASN, FASTK, FBF1, FBXO21, FDPS, FGFR1, FGFRL1, FITM2, FKBP10, FKBP5, FOS, FOSL1, FOXN2, FOXN3, FOXO3, FRK, FRRS1, G3BP1, G6PC1, GADD45GIP1, GAL3ST1, GAMT, GAPDH, GBF1, GCC2, GCGR, GCLC, GCLM, GEN1, GFI1B, GFM1, GFM2, GLDC, GLRX, GMFB, HYCC1, NIBAN2, TSLIG3C

Column: ja3c03417_si_001.pdf-2-Unnamed_2
Caption: ja3c03417_si_001.pdf
Genes (63): BPNT2, GNA11, GNA13, GNAI1, GNAZ, GNPNAT1, GPAM, GPC4, GPR35, GPRC5B, GPT, GPX3, GPX4, GRID2IP, GSTK1, GSTM2, GSTP1, GTF3A, GTF3C4, GUSB, H2AZ2, HADHA, HCFC1R1, HDAC10, HDAC6, HDHD3, HECTD1, HECTD3, HES1, HIBCH, HIC2, HIPK2, HIRA, HMGA1, HMGCS1, HMGCS2, HMOX1, HNRNPL, HOMER2, HOXB7, HOXC6, HPCAL1, HPD, HSD17B11, HSD17B4, HSP90AA1, HSP90B1, HSPB1, HSPD1, HSPE1, HUNK, HYLS1, IDH1, IDH3A, IDI1, IFITM2, IFNAR2, IGF2, IGF2BP2, IL17RB, IMPA2, INA, INCA1

Column: ja3c03417_si_001.pdf-3-Unnamed_0
Caption: ja3c03417_si_001.pdf
Genes (63): INHBE, INPPL1, IP6K1, IQSEC1, IRAK2, IRF1, ISCA1, ISCU, ITFG2, ITGA6, ITPR2, IVNS1ABP, JUND, KAT2A, KCTD6, KDM2B, KDM3A, KDSR, KIF16B, KIF3B, KLB, KLF11, KRT18, LACTB2, LAMB1, LAMB2, LAMC3, LBR, LCAT, LDLR, LETM1, LGALS1, LIN28B, LIPA, LIPG, LMAN1, LNX2, LONP1, LPCAT3, LPIN1, LPIN2, LRIG3, LRP1, LRP11, LRP4, LRPPRC, LRRC59, LRRC8A, LRRC8B, LSS, LTBP3, LYSMD3, MACF1, MAF1, MAFG, MAP3K2, MAP4K3, MAZ, MBD2, MBNL3, MBOAT7, MCF2L, MCM7

Column: ja3c03417_si_001.pdf-3-Unnamed_2
Caption: ja3c03417_si_001.pdf
Genes (63): IRAG1, MCM8, MEF2D, MEGF9, MERTK, METTL5, MGAT1, MGAT4B, MGST2, MGST3, MIPEP, MKI67, MLYCD, MPRIP, MRPL18, MRPL23, MRPL37, MRPL47, MRPL54, MRPL9, MSLN, MTHFD1, MTHFD2, MTOR, MUL1, MUS81, MYC, MYH14, MYH3, MYO18A, MYO1C, MYOM3, NAA10, NAA50, NAMPT, NCAPD3, NCEH1, NCOR2, NCS1, NDRG1, NDUFA11, NDUFA5, NDUFA6, NDUFA8, NDUFA9, NDUFAF3, NDUFB10, NDUFB8, NDUFS1, NDUFS2, NDUFS8, NDUFV3, NEIL1, NEK9, NEURL4, NFATC4, NFE2, NFE2L1, NFIX, NFKB2, NGFR, NLN, NME7

Column: ja3c03417_si_001.pdf-4-Unnamed_0
Caption: ja3c03417_si_001.pdf
Genes (63): NMNAT1, NMT2, NNAT, NPC1, NPEPL1, NPR3, NQO1, NR2C1, NR2F6, NRCAM, NT5C2, NT5E, NUCB2, NUDT14, NUP42, NUS1, NXPH3, OAS3, OGFOD3, OPHN1, OSBPL11, OSR1, OXR1, PABPN1, PACS1, PAK2, PAN2, PARP11, PARP14, PASK, PCK1, PCSK4, PCSK5, PCSK6, PCSK7, PCTP, PDK2, PDLIM5, PDP2, PDRG1, PDZK1, PELI3, PEX11A, PEX19, PEX5, PFKFB3, PFKL, PGD, PGS1, PHB2, PHLPP2, PIAS1, PIK3IP1, PIM1, PIP5K1A, PIP5K1B, PJA1, PKDCC, PKP2, PLEKHH1, PLEKHM2, PLIN2, PLIN4

Column: ja3c03417_si_001.pdf-4-Unnamed_2
Caption: ja3c03417_si_001.pdf
Genes (63): PLIN5, PLK3, PLXNA2, PMPCB, PNN, PNPLA1, PNPLA3, POLR2A, POLR2F, POP5, POR, PPARA, PPIF, PPM1F, PPM1L, PPP1CC, PPP1R14B, PPP1R15B, PPP2R5B, PPP3CA, PRADC1, PRDX6, PREPL, PRKAR2A, PRKCA, PRKDC, PRKRIP1, PROSER2, PROX1, PRPS1, PRR36, PRSS8, PSMA1, PSMD7, PSME2, PSRC1, PTGES, PTGR1, PTPN6, PUS7L, PYROXD2, PZP, RAB11FIP4, RAB11FIP5, RAB3D, RAD21, RAD23B, RAD54L, RALGAPA2, RAP1GAP2, RARB, RARRES2, RASD1, RASIP1, RASL10B, RASSF3, RASSF4, RBKS, RBM39, RBP1, RBPMS, RBX1, RCL1

Column: ja3c03417_si_001.pdf-5-Unnamed_0
Caption: ja3c03417_si_001.pdf
Genes (63): RCN1, RCN3, REEP6, RETSAT, REV3L, RGL3, RGP1, RGS3, RHBDF1, RHOG, RHPN2, RMND1, RNF111, RNF144A, RNF168, RNF34, RNF7, ROCK2, RPL14, RPL3, RPP30, RPRD1B, RPTOR, RRBP1, RRN3, RRP1B, RUNDC1, S100A1, S100A10, S100A13, SAT1, SC5D, SCAMP5, SCARB1, SCARB2, SCN4B, SCO1, SCRN1, SCYL2, SDC4, SDCBP2, SDHA, SDHB, SEC23A, SEL1L, SEL1L3, SEMA3G, SEMA4B, SENP3, SERPINE1, SERPINF1, SERPINI1, SF3B4, SFSWAP, SGK1, SGK2, SGTB, SH3BGRL2, SH3BP2, SHANK3, SIAH2, SLC16A1, SLC1A5

Column: ja3c03417_si_001.pdf-5-Unnamed_2
Caption: ja3c03417_si_001.pdf
Genes (63): MTCL2, SLC25A20, SLC25A42, SLC25A44, SLC25A47, SLC25A5, SLC27A4, SLC29A3, SLC2A4, SLC31A1, SLC38A4, SLC41A1, SLC44A1, SLC48A1, SLC4A2, SLC4A7, SLC52A2, SLC6A8, SLC8A3, SLIT2, SMAD5, SMAD7, SMAP2, SMARCA2, SMARCA4, SMARCA5, SMPD3, SNN, SNRNP70, SNRPB, SNX6, SOD1, SOD2, SORD, SOX13, SOX9, SPATC1, SPC25, SPIRE2, SPNS1, SPNS2, SPSB1, SQSTM1, SRP68, SRP72, SRPX2, SRSF6, SSH2, ST3GAL6, ST6GALNAC4, STARD10, STAT1, STAT5A, STBD1, STIM1, STK10, STK38L, STOML2, STX18, SUCLG2, SUDS3, SULF2, SULT2A1

Column: ja3c03417_si_001.pdf-6-Unnamed_0
Caption: ja3c03417_si_001.pdf
Genes (62): SYNJ2, TAF9, TAF9B, TAGLN2, TBC1D8, TBX10, TCEA3, TECR, TEX2, TFB1M, TFPI, TGFA, TGFBI, TGFBR2, TGM2, THOC6, THOP1, TIMM23, TIMM8B, TIMM9, TIMP1, TLCD1, TLCD5, TLE3, TM7SF2, TMBIM1, TMCO6, TMED8, TMEM11, TMEM135, TMEM164, TMEM170B, TMEM25, TMEM37, TMEM53, TMEM63B, TMEM64, TMTC1, TNFRSF12A, TNFSF10, TNFSF12, TNIP1, TNNC1, TOR1B, TOR3A, TPD52L1, TPM2, TRIM14, TRIM25, TRIM35, TRIM44, TRIO, TRIT1, TRPT1, TRPV1, TRUB1, TSC22D1, TSKU, TSPAN17, TSPO, TTC39B, TTF2

Column: ja3c03417_si_001.pdf-6-Unnamed_2; ja3c03417_si_001.pdf-7-Unnamed_2
Caption: ja3c03417_si_001.pdf
Genes (47): TTI1, TUBA4A, TUFM, TYSND1, UBAP1, UBE2C, UBE4B, UBFD1, UBQLN1, UBXN11, UBXN2B, UCKL1, UFM1, UGDH, UQCR10, UQCRQ, URGCP, UROD, USP6NL, USP8, VAPB, VAT1, VEGFA, VNN1, VRK2, WAC, WARS1, WBP11, WDR1, WDR48, WDR6, WDR76, WWTR1, XIAP, XIRP2, XRCC5, YARS1, YIF1A, YPEL3, YWHAB, ZC3H3, ZDHHC12, ZDHHC8, ZHX2, ZMYND15, ZNHIT1, ZNHIT6

Column: ja3c03417_si_001.pdf-7-Unnamed_0
Caption: ja3c03417_si_001.pdf
Genes (46): SYNJ2, TAF9, TAF9B, TAGLN2, TBC1D8, TBX10, TCEA3, TECR, TEX2, TFB1M, TFPI, TGFA, TGFBI, TGFBR2, TGM2, THOC6, THOP1, TIMM23, TIMM8B, TIMM9, TIMP1, TLCD1, TLCD5, TLE3, TM7SF2, TMBIM1, TMCO6, TMED8, TMEM11, TMEM135, TMEM164, TMEM170B, TMEM25, TMEM37, TMEM53, TMEM63B, TMEM64, TMTC1, TNFRSF12A, TNFSF10, TNFSF12, TNIP1, TNNC1, TOR1B, TOR3A, TPD52L1

Column: ja3c03417_si_002.xlsx-Tabelle1-Gene_ID
Caption: ja3c03417_si_002.xlsx
Genes (1284): A2M, AAMP, AARSD1, ABCC9, ABCG4, ABHD12B, ABL2, ACAP2, ACBD6, ACHE, ACKR2, ACLY, ACOX2, ACP1, ACSS3, ACTB, ACTR1B, ACTR2, ADAMTSL1, ADAR, ADARB1, ADM5, AEN, AFG1L, AFP, AGBL5, AGT, AHCTF1, AHSG, AIMP1, AK7, AKAP6, AKR1C3, ALDH1L2, ALDH9A1, AMER1, AMPH, ANAPC1, ANAPC13, ANAPC15, ANKRD10, ANKRD11, ANKRD37, ANKRD42, ANO2, ANO3, ANP32A, ANXA2R, ANXA5, ANXA7, AOC3, APBB1IP, APOH, APOL6, AQP11, ARC, ARHGAP17, ARHGEF28, ARHGEF38, ARHGEF4, ARHGEF7, ARHGEF9, ARMCX4, ARNT2, ARPP19, ARSB, ARSG, ARSK, ASAH2, ASPM, ATAT1, ATF4, ATF6, ATG10, ATG2B, ATG4A, ATIC, ATN1, ATOX1, ATP10A, ATP11C, ATP1A1, ATP1B1, ATP5MF, ATP6V1D, ATP6V1H, ATP7B, ATR, ATXN1L, AURKA, AXIN1, AXIN2, B3GAT2, B3GLCT, BANF1, BBS9, BBX, BCAR3, BCL2L12, BCL6, BCLAF1, BCR, BEX4, BFSP1, BGLAP, BICRAL, BID, BIN1, BLVRA, BMAL2, BMP8B, BMPER, BOD1L1, BRAT1, BRF1, BTBD19, BTBD9, BUB1B, BUD13, BZW2, C1QL4, C1S, C1orf174, C22orf39, C2CD2, C2orf42, CACNA1B, CACNA1C, CACNB4, CACUL1, CALML6, CALR, CAMK1, CAMK2G, CAPN10, CARD10, CARD11, CASZ1, CATIP, CATSPER1, CBX6, CBX8, CCBE1, CCDC107, CCDC14, CCDC200, CCDC83, CCDC88C, CCDC91, CCNA1, CCNC, CCNO, CCR4, CCT3, CCT4, CCT6A, CCZ1, CD19, CD226, CD40, CD79A, CDA, CDC14B, CDC16, CDC27, CDC42, CDC45, CDCA4, CDH2, CDH24, CDK11B, CDK2, CDKL1, CDKN1A, CDR2, CEACAM16, CEACAM4, CEBPB, CEBPG, CEBPZ, CENATAC, CEP97, CETP, CFAP144, CFAP157, CFAP298, CHADL, CHCHD1, CHCHD3, CHCHD4, CHD1L, CHEK2, CHM, CHML, CHMP4B, CHST11, CIAO2A, CILK1, CIPC, CKAP2L, CLASRP, CLDN15, CLEC18A, CLHC1, CLK2, CLNK, CLYBL, CNEP1R1, CNKSR2, CNNM3, CNOT6, CNP, CNTFR, CNTNAP3B, COL18A1, COL20A1, COL27A1, COL5A3, COL6A3, COMMD6, COPB1, COPG2, COPRS, COPS7B, COPZ1, COQ10B, COQ2, CORO1A, COX5A, COX6B1, COX7A2L, COX7C, CPB2, CPED1, CRABP2, CRB1, CREM, CRKL, CRYBG2, CSF1R, CSMD1, CSMD2, CSNK1G1, CTBP2, CTR9, CUL7, CWC25, CYB5R4, CYP11A1, CYP1A1, CYP27B1, CYP2R1, CYP3A43, CYTH3, DAD1, DAP, DAXX, DBF4, DBR1, DCAF15, DCAF4L1, DCAF7, DCLK2, DCLRE1B, DDAH2, DDIT3, DDIT4, DDX39A, DENND4C, DEPDC1, DERL1, DERL2, DET1, DFFB, DGCR6, DGKG, DHCR7, DHX30, DHX36, DICER1, DIP2B, DIS3L, DIXDC1, DLG1, DMBX1, DMXL1, DNAAF10, DNAJA1, DNAJA2, DNAJB11, DNAJC1, DNAJC13, DNTTIP1, DOCK10, DOCK2, DOCK6, DOK6, DOP1B, DPF3, DRICH1, DSCAM, DSTN, DTL, DTNBP1, DUS1L, DUS4L, DUSP9, DUT, DVL2, E2F4, EBLN2, ECH1, ECHS1, ECM1, EDEM1, EEF2KMT, EEIG1, EFCAB11, EFNA4, EGFL7, EGFLAM, EHF, EIF1, EIF2AK3, EIF3B, EIF3F, EIF3H, EIF3I, EIF4A1, ELAC1, ELK3, ELMO3, ELOA, ELOVL5, ELP6, EMD, EN2, ENPP3, ENSA, ENY2, EOLA1, EOLA2, EPB41L3, EPDR1, EPG5, EPM2AIP1, EPOR, EPS8, ERBIN, ERF, ERG, ERG28, ERICH1, ERLN, ESS2, ESYT2, EVA1A, EXOSC3, EXOSC9, FAHD2A, FAM13C, FAM149A, FAM168B, FAM171A1, FAM185A, FAM20B, FAM217B, FAM219A, FAM47E, FAR2, FASN, FAT1, FAU, FBF1, FBLN7, FBXO31, FBXO7, FBXW11, FBXW4, FCRL5, FGA, FGD6, FGF2, FGFR3, FGFRL1, FGR, FH, FHIP2A, FHIT, FOS, FOXJ1, FOXL1, FOXO3, FOXRED1, FRMD6, FSTL4, FTL, FUCA1, FXYD3, FYB1, FYN, GABRP, GALNT11, GALNT15, GAPDH, GAR1, GARIN1A, GARRE1, GAS6, GATAD2A, GCC2, GCM1, GDF5, GDI1, GGPS1, GIPC1, GIT2, GKAP1, GLB1L3, GLCCI1, GLO1, GLRX2, GLYR1, GM2A, GMDS, GNAI1, GNAQ, GNB2, GNG4, GNPAT, GOLT1B, GORASP1, GPATCH1, GPATCH4, GPD1L, GPLD1, GPR173, GPR180, GPR22, GPR3, GPRC5B, GREM1, GRID2IP, GRIN2A, GRIP1, GTF2E2, GTF3C2, GTF3C4, GUCA1B, GULP1, GUSB, GXYLT1, H1-4, H2AC13, H4C5, H4C9, HACE1, HAT1, HCN4, HDAC3, HDAC4, HDAC5, HEATR1, HECTD3, HELB, HEXIM1, HEY2, HHIPL2, HIBCH, HIC2, HIRA, HJURP, HLA-DRB1, HMG20B, HMGB2, HMMR, HNRNPA1, HOOK1, HOXA11, HOXB1, HOXB8, HOXC6, HOXD10, HOXD13, HP1BP3, HPCAL1, HS2ST1, HSD17B11, HSD3B1, HSP90B1, HSPA12A, HSPA1B, HSPD1, HSPH1, HTR3B, HTT, ICA1, IDH1, IFI30, IFI6, IFT54, IGF2BP2, IGFLR1, IGFN1, IGSF1, IKBKE, IL11RA, IL17RD, IL40, IMPACT, INA, INCENP, INSRR, INTS14, INTS8, IPO11, IRAG1, IRAK1, IRAK2, ITPR1, JAGN1, JDP2, JMJD4, JMJD7-PLA2G4B, JPH4, KALRN, KANSL1, KATNA1, KBTBD2, KCNH6, KCTD2, KDR, KDSR, KHDRBS3, KIAA1549L, KIF14, KIF17, KIRREL2, KIT, KLC1, KLHL3, KLHL32, KLHL35, KMT5B, KRT15, KRTAP5-10, KRTDAP, LAMP2, LAMTOR1, LAMTOR2, LANCL1, LAPTM4B, LARGE1, LARP1B, LARP4B, LAT, LBHD2, LDAH, LDLRAP1, LENG9, LGALS3, LIF, LMAN1, LMAN2L, LOC101059915, LOXL3, LRAT, LRGUK, LRRC3B, LRRC58, LRRC59, LRRC8A, LTB4R, LY9, LYG1, LYN, LYNX1, LYZL1, LZIC, MAEA, MAEL, MAF1, MAGOHB, MAN2C1, MAP3K21, MAP4, MAP4K5, MAP7D2, MAPK8, MARCHF8, MARK2, MAT1A, MBD1, MBL2, MBNL1, MCIDAS, MCRS1, ME3, MED14, MED27, MEF2C, MEIS2, MEIS3, METTL15, METTL21A, MFNG, MFSD6, MGST3, MIA, MIB1, MICA, MICU2, MINDY4, MLF2, MLKL, MLYCD, MMAA, MMP8, MMUT, MOAP1, MOB1B, MORC2, MORF4L1, MOV10L1, MRFAP1L2, MRM2, MRPL17, MRPL23, MRPL24, MRPL4, MRPL45, MRPL9, MRPS17, MRPS21, MSMO1, MSN, MSS51, MTERF2, MTF2, MTFMT, MTFP1, MTFR1, MTHFSD, MTLN, MTO1, MTREX, MTX3, MUC13, MX2, MXRA8, MYADML2, MYB, MYL6B, MYLK, MYLK4, MYRFL, MZT2A, N4BP3, NACC2, NAGPA, NAIF1, NANOS3, NAPB, NAV2, NBAS, NBPF20, NBPF8, NCAPH, NCBP2AS2, NCEH1, NCOA4, NDUFA1, NDUFA7, NDUFA8, NDUFA9, NDUFAF8, NDUFB8, NDUFS4, NECTIN1, NECTIN4, NEIL2, NEK5, NELFCD, NENF, NEO1, NFAM1, NFIX, NFKBIA, NGFR, NHSL1, NIFK, NINL, NIPBL, NKIRAS2, NLGN4X, NME7, NMNAT3, NOB1, NOL8, NOS3, NPC2, NPR1, NPR3, NRARP, NRBP1, NRCAM, NRDC, NRGN, NSMCE2, NSUN4, NT5C2, NTRK1, NTRK3, NUBPL, NUDT12, NUP107, NUP188, NUP43, NUP85, NUTM2B, ODAD4, ODF2L, OGFR, OLFML3, OPN1SW, OR10A2, OR10G3, OR10H5, OR1I1, OR2B6, OSBPL11, OSBPL8, OSCP1, OTOF, OXLD1, P2RX6, P4HB, PA2G4, PACS1, PADI2, PAK1, PALD1, PANK3, PBLD, PBX4, PCCA, PCDH10, PCDH12, PCDHA4, PCGF5, PCK2, PCOLCE, PCYOX1L, PDAP1, PDCD1LG2, PDCD5, PDE2A, PDE9A, PDHX, PDK3, PDPR, PDRG1, PDXDC1, PFKFB2, PFKFB3, PGD, PGM5, PHACTR2, PHC1, PHF21B, PHF6, PHLPP1, PHRF1, PIAS2, PIERCE1, PIEZO1, PIEZO2, PIGH, PIGK, PIGN, PIGO, PIK3IP1, PIM2, PIP4P1, PITX3, PJA1, PKHD1L1, PKNOX1, PLA2G6, PLAC1, PLD3, PLD5, PLEKHB2, PLEKHH1, PLEKHO2, PLG, PLK5, PLVAP, PLXDC1, PLXNB1, PLXNB2, PMFBP1, PMPCB, PNPLA1, POGZ, POLE3, POLG2, POLQ, POLR1D, POLR2D, POLR2F, POU6F1, PPIP5K1, PPME1, PPP1CC, PPP1R14B, PPP1R35, PPP1R8, PPP2R5E, PPP4R2, PRELP, PRIM2, PRIMPOL, PRKAR1A, PRKCD, PRKRA, PRMT3, PRODH, PROSER2, PROSER3, PROX1, PRPF8, PRR19, PRR29, PRRT3, PRSS12, PRSS53, PSG4, PSG6, PSMB8, PSMC2, PSMD3, PSMD4, PSME2, PSMG2, PTGES, PTGFRN, PTGR1, PTPN9, PTPRH, PTRH2, PUM2, PUS7, PXMP2, PZP, R3HCC1, R3HDM1, RAB11A, RAB25, RAB6A, RABGEF1, RAD21, RAD23B, RAI1, RAI14, RANGRF, RAPH1, RARB, RASA1, RASD1, RASGRP1, RASIP1, RASL11A, RAVER1, RBBP5, RBKS, RBM15, RCL1, RDH10, RDM1, RECQL, REEP5, REPS1, RFC5, RGS3, RGS7, RHD, RHOXF1, RIBC1, RIOK2, RMC1, RMND5A, RNASET2, RNF113A, RNF13, RNF185, RNF227, RNF34, RNF8, RNH1, RNPEP, RO60, ROMO1, RPL11, RPL14, RPL15, RPL18, RPL19, RPL24, RPL4, RPLP0, RPLP1, RPP21, RPP40, RPS10, RPS13, RPS16, RPS2, RPS21, RPS6, RPS6KC1, RPS8, RPSA, RRAGC, RSBN1L, RSPH6A, RSRP1, S100A10, S100A4, S100P, SACM1L, SAMD11, SAP30L, SAPCD1, SART3, SASH1, SCAF1, SCAMP1, SCFD1, SCN4A, SCN7A, SCYL3, SDC2, SDCBP2, SDHB, SEC24D, SEC61A1, SEC61G, SELENOK, SENP3, SERF1B, SERINC5, SERPINA3, SERPINI1, SETDB2, SEZ6, SF3B2, SF3B4, SFMBT2, SFPQ, SFRP5, SGK1, SGPL1, SHD, SHH, SHISA4, SHMT1, SIGLEC16, SIRPG, SIRT1, SLAIN1, SLC12A3, SLC13A3, SLC14A2, SLC16A10, SLC17A3, SLC17A7, SLC17A9, SLC25A17, SLC29A3, SLC35A2, SLC35A5, SLC35B3, SLC35E1, SLC35G2, SLC52A2, SLC5A9, SLC6A17, SLC6A3, SLC6A9, SLC7A11, SLC7A2, SLC8A3, SLC8B1, SLC9A8, SLIT2, SLITRK5, SLX4IP, SMAD7, SMAD9, SMARCA5, SMC6, SMCR8, SMDT1, SMG7, SMIM10L1, SMIM11, SMIM15, SMIM3, SMOC2, SMPD3, SMTNL2, SNAPC1, SNAPIN, SNN, SNPH, SNRNP48, SNRNP70, SNRPD2, SNTB1, SNX2, SNX32, SNX33, SNX9, SOCS7, SORCS2, SORD, SOS2, SOX9, SPAG5, SPATA17, SPC25, SPDYE21, SPEN, SPG21, SPIN1, SPMAP1, SPMIP1, SPNS1, SPRYD7, SPSB1, SPSB2, SPSB3, SPTA1, SPTLC1, SRBD1, SRP9, SRR, SSRP1, ST18, STARD9, STBD1, STIM1, STING1, STK24, STOML2, STON1, STRA6, STUM, STX12, SUGP2, SULF2, SUPT3H, SURF4, SUSD6, SVIP, SYN2, SYN3, SYNE3, TAF10, TAF13, TAF3, TAF7, TAF9, TAF9B, TAFA5, TAGLN2, TAOK1, TAP1, TAS1R1, TBC1D1, TBC1D2B, TBC1D4, TBC1D9, TBCC, TBL1X, TCP1, TCTN2, TDG, TELO2, TENM1, TET2, TEX261, TEX38, TF, TFAP2A, TFAP2C, TGFBR2, THADA, THBS1, THRA, TIAM2, TIMM23, TIMMDC1, TIPRL, TLCD1, TLNRD1, TM2D1, TM2D3, TM4SF1, TMA16, TMBIM6, TMCC1, TMEFF2, TMEM117, TMEM130, TMEM132D, TMEM165, TMEM167B, TMEM168, TMEM17, TMEM175, TMEM179B, TMEM182, TMEM208, TMEM221, TMEM238, TMEM25, TMEM39A, TMEM63A, TMEM68, TMEM86A, TMPRSS13, TMX3, TMX4, TNC, TNFSF10, TNFSF12, TNIP1, TNIP3, TOP2A, TOPBP1, TP53, TPD52L1, TPM1, TPP2, TPST1, TRARG1, TRDMT1, TRIAP1, TRIM10, TRIM14, TRIM33, TRIM7, TRIP11, TRPM6, TSNARE1, TSPAN7, TSPO, TSTD2, TTC1, TTC13, TTC39A, TTC39B, TTC9, TTC9C, TTF1, TTK, TUBB1, TUBB2B, TUT4, TXNDC11, TXNDC12, TXNDC17, TXNRD1, UBAP2, UBE2H, UBIAD1, UBL3, UBQLN1, UBR2, UBR5, UBR7, UBXN8, UFM1, ULK4, UNC13A, UPF1, UQCC3, UQCC6, UQCR10, UQCRH, UQCRQ, URM1, USO1, USP1, USP36, USP40, USP5, USP6, VAPB, VASH2, VAX2, VHL, VNN1, VPS13A, VPS37B, VPS37C, VPS4A, VPS72, VWA1, WAPL, WDR11, WDR6, WDR93, WDSUB1, WFDC3, WHR1, WRNIP1, XIRP2, XPO6, XRCC5, YIPF3, YLPM1, YPEL5, YRDC, ZAN, ZBTB10, ZBTB2, ZBTB21, ZBTB39, ZCCHC12, ZCCHC9, ZFAND4, ZFP36, ZFP69, ZFYVE9, ZGRF1, ZHX1, ZHX2, ZKSCAN4, ZKSCAN8, ZMYM4, ZNF106, ZNF121, ZNF134, ZNF146, ZNF181, ZNF185, ZNF197, ZNF2, ZNF211, ZNF217, ZNF236, ZNF286A, ZNF302, ZNF346, ZNF347, ZNF410, ZNF429, ZNF440, ZNF483, ZNF530, ZNF550, ZNF566, ZNF57, ZNF594, ZNF638, ZNF692, ZNF699, ZNF703, ZNF740, ZNF792, ZNF852, ZNF888, ZNF91, ZNG1F, ZNRF1, ZRANB2, ZSCAN2, ZSCAN5A, ZSCAN5B, ZSCAN9, ZSWIM9

Column: ja3c03417_si_002.xlsx-Tabelle1-Gene_Name
Caption: ja3c03417_si_002.xlsx
Genes (1287): A2M, AAMP, AARSD1, ABCC9, ABCG4, ABHD12B, ABL2, ACAP2, ACBD6, ACHE, ACKR2, ACLY, ACOX2, ACP1, ACSS3, ACTB, ACTR1B, ACTR2, ADAMTSL1, ADAR, ADARB1, ADM5, AEN, AFG1L, AFP, AGBL5, AGT, AHCTF1, AHSG, AIMP1, AK7, AKAP6, AKR1C3, ALDH1L2, ALDH9A1, AMER1, AMPH, ANAPC1, ANAPC13, ANAPC15, ANKRD10, ANKRD11, ANKRD37, ANKRD42, ANO2, ANO3, ANP32A, ANXA2R, ANXA5, ANXA7, AOC3, APBB1IP, APOH, APOL6, AQP11, ARC, ARHGAP17, ARHGEF28, ARHGEF38, ARHGEF4, ARHGEF7, ARHGEF9, ARMCX4, ARNT2, ARPP19, ARSB, ARSG, ARSK, ASAH2, ASPM, ATAT1, ATF4, ATF6, ATG10, ATG2B, ATG4A, ATIC, ATN1, ATOX1, ATP10A, ATP11C, ATP1A1, ATP1B1, ATP5MF, ATP6V1D, ATP6V1H, ATP7B, ATR, ATXN1L, AURKA, AXIN1, AXIN2, B3GAT2, B3GLCT, BANF1, BBS9, BBX, BCAR3, BCL2L12, BCL6, BCLAF1, BCR, BEX4, BFSP1, BGLAP, BICRAL, BID, BIN1, BLVRA, BMAL2, BMP8B, BMPER, BOD1L1, BRAT1, BRF1, BTBD19, BTBD9, BUB1B, BUD13, BZW2, C1QL4, C1S, C1orf174, C22orf39, C2CD2, C2orf42, CACNA1B, CACNA1C, CACNB4, CACUL1, CALML6, CALR, CAMK1, CAMK2G, CAPN10, CARD10, CARD11, CASZ1, CATIP, CATSPER1, CBX6, CBX8, CCBE1, CCDC107, CCDC14, CCDC200, CCDC83, CCDC88C, CCDC91, CCNA1, CCNC, CCNO, CCR4, CCT3, CCT4, CCT6A, CCZ1, CD19, CD226, CD40, CD79A, CDA, CDC14B, CDC16, CDC27, CDC42, CDC45, CDCA4, CDH2, CDH24, CDK11B, CDK2, CDKL1, CDKN1A, CDR2, CEACAM16, CEACAM4, CEBPB, CEBPG, CEBPZ, CENATAC, CEP97, CETP, CFAP144, CFAP157, CFAP298, CHADL, CHCHD1, CHCHD3, CHCHD4, CHD1L, CHEK2, CHM, CHML, CHMP4B, CHST11, CIAO2A, CILK1, CIPC, CKAP2L, CLASRP, CLDN15, CLEC18A, CLHC1, CLK2, CLNK, CLYBL, CNEP1R1, CNKSR2, CNNM3, CNOT6, CNP, CNTFR, CNTNAP3B, COL18A1, COL20A1, COL27A1, COL5A3, COL6A3, COMMD6, COPB1, COPG2, COPRS, COPS7B, COPZ1, COQ10B, COQ2, CORO1A, COX5A, COX6B1, COX7A2L, COX7C, CPB2, CPED1, CRABP2, CRB1, CREM, CRKL, CRYBG2, CSF1R, CSMD1, CSMD2, CSNK1G1, CTBP2, CTR9, CUL7, CWC25, CYB5R4, CYP11A1, CYP1A1, CYP27B1, CYP2R1, CYP3A43, CYTH3, DAD1, DAP, DAXX, DBF4, DBR1, DCAF15, DCAF4L1, DCAF7, DCLK2, DCLRE1B, DDAH2, DDIT3, DDIT4, DDX39A, DENND4C, DEPDC1, DERL1, DERL2, DET1, DFFB, DGCR6, DGKG, DHCR7, DHX30, DHX36, DICER1, DIP2B, DIS3L, DIXDC1, DLG1, DMBX1, DMXL1, DNAAF10, DNAJA1, DNAJA2, DNAJB11, DNAJC1, DNAJC13, DNTTIP1, DOCK10, DOCK2, DOCK6, DOK6, DOP1B, DPF3, DRICH1, DSCAM, DSTN, DTL, DTNBP1, DUS1L, DUS4L, DUSP9, DUT, DVL2, E2F4, EBLN2, ECH1, ECHS1, ECM1, EDEM1, EEF2KMT, EEIG1, EFCAB11, EFNA4, EGFL7, EGFLAM, EHF, EIF1, EIF2AK3, EIF3B, EIF3F, EIF3H, EIF3I, EIF4A1, ELAC1, ELK3, ELMO3, ELOA, ELOVL5, ELP6, EMD, EN2, ENPP3, ENSA, ENY2, EOLA1, EOLA2, EPB41L3, EPDR1, EPG5, EPM2AIP1, EPOR, EPS8, ERBIN, ERF, ERG, ERG28, ERICH1, ERLN, ESS2, ESYT2, EVA1A, EXOSC3, EXOSC9, FAHD2A, FAM13C, FAM149A, FAM168B, FAM171A1, FAM185A, FAM20B, FAM217B, FAM219A, FAM47E, FAR2, FASN, FAT1, FAU, FBF1, FBLN7, FBXO31, FBXO7, FBXW11, FBXW4, FCRL5, FGA, FGD6, FGF2, FGFR3, FGFRL1, FGR, FH, FHIP2A, FHIT, FOS, FOXJ1, FOXL1, FOXO3, FOXRED1, FRMD6, FSTL4, FTL, FUCA1, FXYD3, FYB1, FYN, GABRP, GALNT11, GALNT15, GAPDH, GAR1, GARIN1A, GARRE1, GAS6, GATAD2A, GCC2, GCM1, GDF5, GDI1, GGPS1, GIPC1, GIT2, GKAP1, GLB1L3, GLCCI1, GLO1, GLRX2, GLYR1, GM2A, GMDS, GNAI1, GNAQ, GNB2, GNG4, GNPAT, GOLT1B, GORASP1, GPATCH1, GPATCH4, GPD1L, GPLD1, GPR173, GPR180, GPR22, GPR3, GPRC5B, GREM1, GRID2IP, GRIN2A, GRIP1, GTF2E2, GTF3C2, GTF3C4, GUCA1B, GULP1, GUSB, GXYLT1, H1-4, H2AC13, H4C5, H4C9, HACE1, HAT1, HCN4, HDAC3, HDAC4, HDAC5, HEATR1, HECTD3, HELB, HEXIM1, HEY2, HHIPL2, HIBCH, HIC2, HIRA, HJURP, HLA-DRB1, HMG20B, HMGB2, HMMR, HNRNPA1, HOOK1, HOXA11, HOXB1, HOXB8, HOXC6, HOXD10, HOXD13, HP1BP3, HPCAL1, HS2ST1, HSD17B11, HSD3B1, HSP90B1, HSPA12A, HSPA1B, HSPD1, HSPH1, HTR3B, HTT, ICA1, IDH1, IFI30, IFI6, IFT54, IGF2BP2, IGFLR1, IGFN1, IGSF1, IKBKE, IL11RA, IL17RD, IL40, IMPACT, INA, INCENP, INSRR, INTS14, INTS8, IPO11, IRAG1, IRAK1, IRAK2, ITPR1, JAGN1, JDP2, JMJD4, JMJD7-PLA2G4B, JPH4, KALRN, KANSL1, KATNA1, KBTBD2, KCNH6, KCTD2, KDR, KDSR, KHDRBS3, KIAA1549L, KIF14, KIF17, KIRREL2, KIT, KLC1, KLHL3, KLHL32, KLHL35, KMT5B, KRT15, KRTAP5-10, KRTDAP, LAMP2, LAMTOR1, LAMTOR2, LANCL1, LAPTM4B, LARGE1, LARP1B, LARP4B, LAT, LBHD2, LDAH, LDLRAP1, LENG9, LGALS3, LIF, LMAN1, LMAN2L, LOXL3, LRAT, LRGUK, LRRC3B, LRRC58, LRRC59, LRRC8A, LTB4R, LY9, LYG1, LYN, LYNX1, LYZL1, LZIC, MAEA, MAEL, MAF1, MAGOHB, MAN2C1, MAP3K21, MAP4, MAP4K5, MAP7D2, MAPK8, MARCHF8, MARK2, MAT1A, MBD1, MBL2, MBNL1, MCIDAS, MCRS1, ME3, MED14, MED27, MEF2C, MEIS2, MEIS3, METTL15, METTL21A, MFNG, MFSD6, MGST3, MIA, MIB1, MICA, MICU2, MINDY4, MLF2, MLKL, MLYCD, MMAA, MMP8, MMUT, MOAP1, MOB1B, MORC2, MORF4L1, MOV10L1, MRM2, MRPL17, MRPL23, MRPL24, MRPL4, MRPL45, MRPL9, MRPS17, MRPS21, MSMO1, MSN, MSS51, MTERF2, MTF2, MTFMT, MTFP1, MTFR1, MTHFSD, MTLN, MTO1, MTREX, MTX3, MUC13, MX2, MXRA8, MYADML2, MYB, MYL6B, MYLK, MYLK4, MYRFL, MZT2A, N4BP3, NACC2, NAGPA, NAIF1, NANOS3, NAPB, NAV2, NBAS, NBPF20, NBPF8, NCAPH, NCBP2AS2, NCEH1, NCOA4, NCOR2, NDUFA1, NDUFA7, NDUFA8, NDUFA9, NDUFAF8, NDUFB8, NDUFS4, NECTIN1, NECTIN4, NEIL2, NEK5, NELFCD, NENF, NEO1, NFAM1, NFIX, NFKBIA, NGFR, NHSL1, NIFK, NINL, NIPBL, NKIRAS2, NLGN4X, NME7, NMNAT3, NOB1, NOL8, NOS3, NPC2, NPIPB3, NPR1, NPR3, NRARP, NRBP1, NRCAM, NRDC, NRGN, NSMCE2, NSUN4, NT5C2, NTRK1, NTRK3, NUBPL, NUDT12, NUP107, NUP188, NUP43, NUP85, NUTM2B, ODAD4, ODF2L, OGFR, OLFML3, OPN1SW, OR10A2, OR10G3, OR10H5, OR1I1, OR2B6, OSBPL11, OSBPL8, OSCP1, OTOF, OXLD1, P2RX6, P4HB, PA2G4, PACS1, PADI2, PAK1, PALD1, PANK3, PBLD, PBX4, PCCA, PCDH10, PCDH12, PCDHA4, PCGF5, PCK2, PCOLCE, PCYOX1L, PDAP1, PDCD1LG2, PDCD5, PDE2A, PDE9A, PDHX, PDK3, PDPK1, PDPR, PDRG1, PDXDC1, PFKFB2, PFKFB3, PGD, PGM5, PHACTR2, PHC1, PHF21B, PHF6, PHLPP1, PHRF1, PIAS2, PIERCE1, PIEZO1, PIEZO2, PIGH, PIGK, PIGN, PIGO, PIK3IP1, PIM2, PIP4P1, PITX3, PJA1, PKHD1L1, PKNOX1, PLA2G6, PLAC1, PLD3, PLD5, PLEKHB2, PLEKHH1, PLEKHO2, PLG, PLK5, PLVAP, PLXDC1, PLXNB1, PLXNB2, PMFBP1, PMPCB, PNPLA1, POGZ, POLE3, POLG2, POLQ, POLR1D, POLR2D, POLR2F, POU6F1, PPIAP60, PPIP5K1, PPME1, PPP1CC, PPP1R14B, PPP1R35, PPP1R8, PPP2R5E, PPP4R2, PRELP, PRIM2, PRIMPOL, PRKAR1A, PRKCD, PRKRA, PRMT3, PROSER2, PROSER3, PROX1, PRPF8, PRR19, PRR29, PRRT3, PRSS12, PRSS53, PSG4, PSG6, PSMB8, PSMC2, PSMD3, PSMD4, PSME2, PSMG2, PTGES, PTGFRN, PTGR1, PTPN9, PTPRH, PTRH2, PUM2, PUS7, PXMP2, PZP, R3HCC1, R3HDM1, RAB11A, RAB25, RAB6A, RABGEF1, RAD21, RAD23B, RAI1, RAI14, RANGRF, RAPH1, RARB, RASA1, RASD1, RASGRP1, RASIP1, RASL11A, RAVER1, RBBP5, RBKS, RBM15, RCL1, RDH10, RDM1, RECQL, REEP5, REPS1, RFC5, RGS3, RGS7, RHD, RHOXF1, RIBC1, RIOK2, RMC1, RMND5A, RNASET2, RNF113A, RNF13, RNF185, RNF227, RNF34, RNF8, RNH1, RNPEP, RO60, ROMO1, RPL11, RPL14, RPL15, RPL18, RPL19, RPL24, RPL4, RPLP0, RPLP1, RPP21, RPP40, RPS10, RPS13, RPS16, RPS2, RPS21, RPS6, RPS6KC1, RPS8, RPSA, RPSA2, RRAGC, RSBN1L, RSPH6A, RSRP1, S100A10, S100A4, S100P, SACM1L, SAMD11, SAP30L, SAPCD1, SART3, SASH1, SCAF1, SCAMP1, SCFD1, SCN4A, SCN7A, SCYL3, SDC2, SDCBP2, SDHB, SEC24D, SEC61A1, SEC61G, SELENOK, SENP3, SERF1B, SERINC5, SERPINA3, SERPINI1, SETDB2, SEZ6, SF3B2, SF3B4, SFMBT2, SFPQ, SFRP5, SGK1, SGPL1, SHD, SHH, SHISA4, SHMT1, SIGLEC16, SIRPG, SIRT1, SLAIN1, SLC12A3, SLC13A3, SLC14A2, SLC16A10, SLC17A3, SLC17A7, SLC17A9, SLC25A17, SLC29A3, SLC35A2, SLC35A5, SLC35B3, SLC35E1, SLC35G2, SLC52A2, SLC5A9, SLC6A17, SLC6A3, SLC6A9, SLC7A11, SLC7A2, SLC8A3, SLC8B1, SLC9A8, SLIT2, SLITRK5, SLX4IP, SMAD7, SMAD9, SMARCA5, SMC6, SMCR8, SMDT1, SMG7, SMIM10L1, SMIM11, SMIM15, SMIM3, SMOC2, SMPD3, SMTNL2, SNAPC1, SNAPIN, SNN, SNPH, SNRNP48, SNRNP70, SNRPD2, SNTB1, SNX2, SNX32, SNX33, SNX9, SOCS7, SOD2, SORCS2, SORD, SOS2, SOX9, SPAG5, SPATA17, SPC25, SPDYE21, SPEN, SPG21, SPIN1, SPMAP1, SPMIP1, SPNS1, SPRYD7, SPSB1, SPSB2, SPSB3, SPTA1, SPTLC1, SRBD1, SRP9, SRR, SSRP1, ST18, STARD9, STBD1, STIM1, STING1, STK24, STOML2, STON1, STRA6, STUM, STX12, SUGP2, SULF2, SUPT3H, SURF4, SUSD6, SVIP, SYN2, SYN3, SYNE3, TAF10, TAF13, TAF3, TAF7, TAF9, TAF9B, TAFA5, TAGLN2, TAOK1, TAP1, TAS1R1, TBC1D1, TBC1D2B, TBC1D4, TBC1D9, TBCC, TBL1X, TCP1, TCTN2, TDG, TELO2, TENM1, TET2, TEX261, TEX38, TF, TFAP2A, TFAP2C, TGFBR2, THADA, THBS1, THRA, TIAM2, TIMM23, TIMMDC1, TIPRL, TLCD1, TLNRD1, TM2D1, TM2D3, TM4SF1, TMA16, TMBIM6, TMCC1, TMEFF2, TMEM117, TMEM130, TMEM132D, TMEM165, TMEM167B, TMEM168, TMEM17, TMEM175, TMEM179B, TMEM182, TMEM208, TMEM221, TMEM238, TMEM25, TMEM39A, TMEM63A, TMEM68, TMEM86A, TMPRSS13, TMX3, TMX4, TNC, TNFSF10, TNFSF12, TNIP1, TNIP3, TOP2A, TOPBP1, TP53, TPD52L1, TPM1, TPP2, TPST1, TRARG1, TRDMT1, TRIAP1, TRIM10, TRIM14, TRIM33, TRIM7, TRIP11, TRPM6, TSNARE1, TSPAN7, TSPO, TSTD2, TTC1, TTC13, TTC39A, TTC39B, TTC9, TTC9C, TTF1, TTK, TUBB1, TUBB2B, TUT4, TXNDC11, TXNDC12, TXNDC17, TXNRD1, UBAP2, UBE2H, UBIAD1, UBL3, UBQLN1, UBR2, UBR5, UBR7, UBXN8, UFM1, ULK4, UNC13A, UPF1, UQCC3, UQCC6, UQCR10, UQCRH, UQCRQ, URM1, USO1, USP1, USP36, USP40, USP5, USP6, VAPB, VASH2, VAX2, VHL, VNN1, VPS13A, VPS37B, VPS37C, VPS4A, VPS72, VWA1, WAPL, WDR11, WDR6, WDR93, WDSUB1, WFDC3, WHR1, WRNIP1, XIRP2, XPO6, XRCC5, YIPF3, YLPM1, YPEL5, YRDC, ZAN, ZBTB10, ZBTB2, ZBTB21, ZBTB39, ZCCHC12, ZCCHC9, ZFAND4, ZFP36, ZFP69, ZFYVE9, ZGRF1, ZHX1, ZHX2, ZKSCAN4, ZKSCAN8, ZMYM4, ZNF106, ZNF121, ZNF134, ZNF146, ZNF181, ZNF185, ZNF197, ZNF2, ZNF211, ZNF217, ZNF236, ZNF286A, ZNF302, ZNF346, ZNF347, ZNF410, ZNF429, ZNF440, ZNF483, ZNF530, ZNF550, ZNF566, ZNF57, ZNF594, ZNF638, ZNF692, ZNF699, ZNF703, ZNF740, ZNF792, ZNF852, ZNF888, ZNF91, ZNG1F, ZNRF1, ZRANB2, ZSCAN2, ZSCAN5A, ZSCAN5B, ZSCAN9, ZSWIM9
